Paper: PMC13581598 (part 1 of 15)
Gene lists read by software from the paper's tables and supplementary files (Rummagene). Names were converted to human gene symbols, whatever the organism studied; row order is not kept.

Column: 41586_2026_10877_MOESM3_ESM.xlsx-6mo_-_ExNeu_-_DEGs-label
Genes (29): ABRACL, ADM, AKR1C2, BDNF, CCN3, CELF5, CHD5, FXYD1, GALNT9, GAS7, GFAP, GNG8, HGF, IFT25, JAM2, L3MBTL3, MAL2, MMP3, NCK1, NPY, PAPPA2, PFKFB3, RBP4, RGS10, RIIAD1, SCG2, SHTN1, SYT1, TMOD2

Column: 41586_2026_10877_MOESM3_ESM.xlsx-6mo_-_IN_-_DEGs-label
Genes (29): CHRDL1, CSRP2, DAPL1, FNDC5, GNG5, LHFPL3, LY6H, MCUR1, MSRB2, MT-ND6, MYL12A, NEFL, NEUROD6, NPY, PPP1R14A, PTGDS, PTN, PTPRZ1, SCG2, SERPINI1, SFRP1, SLC44A1, SNCA, SYT4, TBR1, TLE4, TSC22D2, VGF, ZMYND8

Column: 41586_2026_10877_MOESM3_ESM.xlsx-9mo_-_ExNeu_-_DEGs-label
Genes (21): ARRDC4, CADM2, DBP, EPB41L2, ERBB4, FAM162A, GAD2, HCN1, HILPDA, KLF9, LRRC4C, NMB, NPY, PDE10A, PDZRN3, PFKFB3, SCGN, SFRP1, SLC44A5, TXNIP, ZMAT4

Column: 41586_2026_10877_MOESM3_ESM.xlsx-9mo_-_IN_-_DEGs-label
Genes (27): ADARB2, ADCY2, C8orf34, CACNA2D3, CAMK4, CCDC91, CNTN5, COL4A6, DAB1, ERBB4, FLRT2, FRMPD4, GPR39, GRIA1, GRIN2A, KCNIP4, LHFPL3, LIMCH1, MLF1, MT-CYB, NKAIN2, PRKG1, PTPRO, RPH3A, SEMA3C, SLC35F4, SVOP

Column: 41586_2026_10877_MOESM3_ESM.xlsx-9mo_-_Astrocytes_-_DEGs-label
Genes (25): BAALC, BCL2L14, CACNA1A, CELF5, CRH, DPYSL3, EEF1A2, EML4, FRRS1L, GABRG3, KCNQ2, LY6E, MAN1C1, MAP3K5, NMB, OGFRL1, PLCB1, PTH2R, RAMP2, RNF19A, SEZ6L, SLC38A1, SVIL, VGF, WIF1

Column: 41586_2026_10877_MOESM3_ESM.xlsx-12mo_-_ExNeu_-_DEGs-label
Genes (23): APBB2, BHLHE22, BTG1, CACNB2, CDH12, CDH18, CSMD1, DLGAP2, DOK6, IQCJ-SCHIP1, KIAA1217, LRRC4C, NKAIN2, NTRK2, POU3F2, POU3F3, RYR2, SLC2A13, SLC38A1, SORCS1, SYN3, TAC3, VGF

Column: 41586_2026_10877_MOESM3_ESM.xlsx-12mo_-_Astrocytes_-_DEGs-label
Genes (28): ANXA1, CACNB2, CD44, CHRDL1, COLEC12, CRH, DIO2, GABRG3, GALNT15, GPR158, GRID2, ID3, KIF26B, MAP3K5, NMB, OGFRL1, OLIG1, PDE10A, PDE7B, PEG10, PIP5K1B, PLD5, PTN, RGS20, S100A10, SCN1A, SEZ6L, SFRP1

Column: 41586_2026_10877_MOESM12_ESM.xlsx-AST-Gene
Genes (92): ABCA1, ABLIM1, ACACB, ACTB, ADAMTS17, AGT, AHCYL2, ANGPTL4, APOE, ASAP2, BCAN, CCDC85A, CEBPD, CEP85L, CLU, COLEC12, CST3, DAAM2, DAB1, DBI, DOCK1, DPP10, EHMT1, EPB41L2, FAM184A, FAT3, FBXL7, FGFR2, FHIT, FOS, FOSL2, GABRB1, GLCCI1, GLI3, GPC5, HSPA9, ID1, ID2, ITM2B, ITM2C, ITPKB, JUN, LSAMP, MAGI2, MEIS1, MEIS2, MERTK, MT2A, NAMPT, NDEL1, NPAS3, NR3C2, NR4A2, NR4A3, OOEP, PCSK6, PDE7B, PLCB1, PSRC1, RGS9, ROR1, RPL36, SEL1L3, SH3RF1, SHC3, SHROOM3, SLC14A1, SLC1A2, SORCS2, SPRED1, STARD13, SYAP1, SYNPO2, TBC1D10A, TCF4, TCF7L2, TIMP2, TMEM132B, TMSB10, TMSB4X, TNC, TNS3, TOX, TUBA1A, UBC, VANGL1, VAV3, VWA3A, WWTR1, YBX3, ZFHX4, ZNRF3

Column: 41586_2026_10877_MOESM12_ESM.xlsx-OPC-Gene
Genes (205): ABLIM3, ADAMTS17, ADARB2, ADCY8, AFAP1L2, AGAP1, ALCAM, AMZ1, ANKS1B, ANO2, APOLD1, ARHGAP10, ARHGEF28, ASTN2, BCAS1, BRCA1, BRINP1, BTF3, C10orf90, C1orf21, CA10, CA8, CACNA1D, CCDC50, CDK1, CENPF, CEP135, CKAP2L, CMYA5, CNTN1, CNTN5, COBL, CSGALNACT1, CSMD1, CSMD3, CSRP2, DCC, DCLK1, DISC1, DLGAP5, DOCK10, DPP10, DPP6, EDIL3, EEF1A1, FABP7, FAU, FBLN2, FGF14, FHIT, GAPDH, GFRA1, GHR, GPC5, GPR158, GRIK1, GSG1L, HS6ST3, HSP90AA1, IL1RAPL1, ITPR2, KCNJ16, KCNMB2, KCTD8, KHDRBS3, KIF13A, KIF14, KIF23, KIF2C, KLF12, LAMA4, LHFPL3, LMO1, LRP1B, LRRC4C, LRRK2, LRRN1, LRRTM3, LSAMP, MAP1B, MAP3K5, MATN2, ME1, MEF2C, MFAP3L, MITF, MLLT11, MMD2, MT-ATP6, MT-CO3, MXD3, MYT1L, NACA, NALCN, NCAM2, NEDD4L, NEUROD6, NLGN1, NNAT, NR3C2, NT5E, NTNG1, NUSAP1, OOEP, OPCML, PCDH15, PCDH7, PCDH9, PDE3A, PDZRN4, PID1, PLEKHA7, PLXDC2, PPP1R9A, PREX2, PRICKLE1, PRRX1, PTGDS, PTMA, PTPRT, RAB3C, RAPGEF4, RASGEF1B, RBMS3, RIN3, RPL10, RPL10A, RPL11, RPL12, RPL13, RPL14, RPL15, RPL18, RPL19, RPL27, RPL27A, RPL28, RPL29, RPL30, RPL31, RPL32, RPL34, RPL35, RPL35A, RPL36, RPL37A, RPL38, RPL4, RPL5, RPL6, RPL8, RPLP1, RPLP2, RPS13, RPS14, RPS15, RPS19, RPS23, RPS24, RPS27A, RPS28, RPS29, RPS3, RPS4X, RPS5, RPS6, RPS6KA2, RPS7, RPS8, RPSA, SAMD4A, SATB2, SCD5, SEMA5A, SEMA6A, SGCD, SLC35F1, SLC9A9, SMAD3, SOX4, SPATA6, SRSF10, STMN1, STMN2, TEK, TGFA, TLL1, TMSB10, TMSB4X, TNR, TOX, TUBA1A, TUBA1B, TUBB2B, TXNRD1, UBA52, UBB, USP54, VCAN, VWC2, WDR62, WIPF1, YBX1, ZFHX4, ZSWIM6

Column: 41586_2026_10877_MOESM12_ESM.xlsx-ExNeu-Gene
Genes (252): ACAT2, ACTB, AGBL4, ANK3, ARHGAP26, ARHGAP44, ARPP21, ATP2B2, ATRNL1, BMPER, BRINP1, BRINP2, C8orf34, CA10, CABP1, CADM2, CADPS, CAMK2B, CARHSP1, CARMIL1, CCBE1, CCDC85A, CCDC88C, CCNI, CDH4, CDH6, CHCHD3, CHRM3, CHSY3, CLSTN2, CNTN1, CNTNAP5, COX7C, CRMP1, CSMD1, CSMD3, CSRP2, CTNND2, CUX2, DGKB, DGKI, DLG2, DMD, DOK5, DPP10, DPYSL3, DRAXIN, DYNLL1, EEF1A1, EEF2, EFNA5, EIF1B, EPB41L4B, EPC1, ERC2, FABP7, FAM135B, FAU, FBXL17, FGF14, FGFR2, FRAS1, FSTL4, FTH1, FTL, GABBR2, GABRB2, GABRB3, GABRG3, GAPDH, GPM6A, GRIA2, GRIK2, GRIN2A, GRIN2B, GRM5, HCN1, HCRTR2, HECW2, HES6, HINT1, HS3ST4, HSP90AA1, HSPA8, IGSF21, KAZN, KCNB1, KCNJ3, KCNMA1, KCNN2, KCNQ5, KHDRBS2, KHDRBS3, LDLRAD4, LHX2, LINGO2, LMO7, LRP1B, LRP4, LRP8, LRRTM3, LRRTM4, LSAMP, MACROD2, MAP4K4, MARCKSL1, MLIP, MLLT11, MT-CO1, MT-CO2, MT-ND4L, MT-ND5, MTUS2, MYL6, MYO10, NACA, NACA2, NDUFS5, NELL1, NIN, NKAIN1, NKAIN3, NLGN1, NNAT, NPAS2, NRG3, NRP1, OOEP, OPCML, OSBPL3, OTUD7A, PACRG, PAFAH1B3, PCDH9, PCSK1N, PCSK2, PDE1A, PDE4DIP, PEX5L, PHACTR1, PLEKHA5, PLEKHA7, PLXDC2, PLXNA4, PPDPF, PPP2R2C, PRICKLE1, PRICKLE2, PRKCB, PTMA, PTPRD, PTPRR, RAC3, RALYL, RAPGEF4, RAPGEF5, RASGEF1B, RBMX, RGS7, RIMS1, RPL10, RPL10A, RPL11, RPL12, RPL13, RPL14, RPL15, RPL18, RPL19, RPL23A, RPL24, RPL27, RPL27A, RPL28, RPL29, RPL30, RPL31, RPL32, RPL34, RPL35, RPL35A, RPL36, RPL36AL, RPL37, RPL37A, RPL38, RPL4, RPL5, RPL6, RPL8, RPLP0, RPLP1, RPLP2, RPS12, RPS13, RPS14, RPS15, RPS16, RPS19, RPS20, RPS23, RPS24, RPS27A, RPS3, RPS4X, RPS5, RPS6, RPS7, RPS8, RPSA, RTN4, RYR2, RYR3, SAMD12, SGCD, SGCZ, SH3GL2, SLC24A2, SLC35F3, SLC47A1, SLIT3, SMYD3, SNRPD2, SORCS3, SOX4, SRP14, ST18, STMN1, STMN2, SUSD4, SV2B, TMEM132B, TMSB10, TMSB4X, TOMM7, TUBA1A, TUBB2A, TUBB2B, TXNRD1, UBA52, UBB, UNC13C, UQCRQ, XKR4, YBX1, ZBTB20, ZC2HC1A, ZDHHC14, ZFHX4, ZFPM2, ZNF385B, ZNF428

Column: 41586_2026_10877_MOESM12_ESM.xlsx-INT-Gene
Genes (265): ACTB, AFF2, AGBL4, ALDOA, ANK1, ARNT2, ATP2B4, BASP1, BEX1, BEX2, BTF3, C12orf57, CACNG2, CALM1, CCBE1, CD63, CFL1, CHCHD2, CKB, CNTN4, CNTNAP3B, COMMD6, COX4I1, COX6B1, COX6C, COX7A2, COX7C, COXFA4, CPE, CRLF3, CSMD1, CSRP2, DCTN3, DRAP1, DYNLL1, EDF1, EDIL3, EEF1A1, EEF2, EIF1, EIF1B, EIF4A2, ELAVL2, ERBB4, ERH, FABP5, FABP7, FAU, FGF14, FOXP1, FRMD4A, FTH1, FTL, GABARAPL2, GABBR2, GABRB2, GABRG3, GAD2, GALNT18, GAPDH, GRIA4, GRID1, GRIK1, GRIP1, GSTP1, HCN1, HECW2, HINT1, HSP90AA1, HSPA8, KAZN, KCNAB1, KCNH1, KCNMB2, KCTD8, KDM4C, LDHB, LINGO1, LRP4, MAF, MAN1A2, MARCKSL1, MEF2A, MLLT11, MT-ND5, MYL12B, MYL6, MYO1B, MYO5B, NACA, NACA2, NBEA, NDUFA1, NDUFB11, NDUFB2, NDUFB7, NDUFS5, NEDD4L, NEUROD6, NFASC, NFIX, NHS, NICOL1, NNAT, NPAS3, NRG3, NRXN3, NXPH1, NYAP2, OOEP, OPCML, OSBPL3, OST4, OTUD7A, OXR1, PACRG, PAFAH1B3, PARK7, PCDH15, PCLO, PCSK1N, PDE5A, PHF20L1, PKNOX2, PLCB1, PLCXD3, PLD5, PLEKHA7, POLR2J2, PPARGC1A, PPDPF, PRDX5, PRICKLE2, PRKCE, PSD3, PSMA7, PTCHD4, PTMA, PTMS, RAB11A, RABAC1, RAN, RAPGEF4, RASGEF1B, RBFOX1, RBMS3, RCAN2, RIMS2, RPL10, RPL10A, RPL11, RPL12, RPL13, RPL14, RPL15, RPL18, RPL19, RPL23, RPL23A, RPL24, RPL27, RPL27A, RPL28, RPL29, RPL30, RPL31, RPL32, RPL34, RPL35, RPL35A, RPL36, RPL36AL, RPL37, RPL37A, RPL38, RPL4, RPL5, RPL6, RPL8, RPLP0, RPLP1, RPLP2, RPS12, RPS13, RPS14, RPS15, RPS15A, RPS16, RPS19, RPS20, RPS23, RPS24, RPS27A, RPS28, RPS29, RPS3, RPS4X, RPS5, RPS6, RPS6KA2, RPS7, RPS8, RPSA, RTN1, RTN4, SAMD5, SATB2, SERF2, SKP1, SLA, SLC24A2, SLC24A3, SLC26A3, SLC47A1, SLC6A1, SLC8A3, SLIT1, SLIT2, SMYD3, SNRPD2, SNRPN, SOD1, SOX4, SOX6, SPDYE2, SRP14, SRRM4, ST8SIA4, STMN1, STMN2, STXBP5L, STXBP6, SUPT3H, SYT16, TCF4, TENM1, TIAM1, TMA7, TMSB10, TMSB4X, TOMM7, TPI1, TPT1, TRPC4, TTLL11, TUBA1A, TUBA1B, TUBB2A, TUBB2B, TXN, UBA52, UBASH3B, UBB, UBC, UBL5, UCHL1, UNC5C, UQCR10, UQCRB, UQCRH, UQCRQ, VSTM2A, VWC2, ZNF385D, ZNF428

Column: 41586_2026_10877_MOESM12_ESM.xlsx-Progenitors-Gene
Genes (219): ACTB, ACVR1, ADAMTS6, ADGRV1, ADK, AGO3, ANKFN1, ANKRD6, APOLD1, ARHGAP21, ARPP21, BAZ2B, BEX1, BMP2K, BMPR1B, BOC, BRIP1, C8orf34, CACNA1E, CALM1, CALN1, CCDC175, CDH20, CDIN1, CELF2, CEP112, CFL1, CFTR, CHCHD3, CLMP, COL11A1, COL4A5, COX7A2, COX7C, CREB5, CSMD1, CSRP2, CTBP2, DACH1, DIAPH3, DOCK1, DYNLL1, EEF2, EEPD1, EIF1, EIF4A2, ELP4, EPB42, FBN2, FBXL7, FBXO32, FHOD3, FOLH1, FSTL1, FTH1, FTL, FUT9, GAB1, GAP43, GAPDH, GLCCI1, GLI2, GLI3, GPM6A, GPR156, GRIN2B, GULP1, HS6ST2, HSP90AB1, HSPA8, ID4, INTU, IQGAP2, ITGA2, ITGA6, ITGB8, KHDRBS3, LAMA1, LDHB, LIPG, LRIG3, LRRC1, LTBP1, MAGI1, MARCKSL1, MCTP1, MEF2C, MEGF10, MEIS1, MLLT11, MMS22L, MOXD1, MPPED1, MPPED2, MSI2, NAALADL2, NACA, NACA2, NAPEPLD, NEDD4L, NELL2, NEUROD2, NEUROD6, NKAIN3, NNAT, NOS1AP, NOTCH2, OOEP, PAFAH1B3, PALLD, PARD3, PARD3B, PCSK1N, PDGFD, PEBP1, PELI2, PHIP, PHLPP1, PLCE1, PLPP3, PRDX1, PRELID2, PREX2, PRKD1, PTMA, PTPRD, PTPRM, QKI, RAD51B, RALYL, RASGEF1B, RBFOX1, RBFOX3, RFTN2, RGS20, RORA, RPL10, RPL11, RPL13, RPL14, RPL15, RPL19, RPL27, RPL28, RPL29, RPL31, RPL34, RPL35, RPL35A, RPL36, RPL37A, RPL38, RPL4, RPLP1, RPLP2, RPS14, RPS15, RPS15A, RPS19, RPS27A, RPS29, RPS4X, RPS5, RPS6, RPS8, RPSA, RTN1, SALL3, SAMD4A, SATB2, SEMA5A, SEPTIN11, SFRP1, SH3RF1, SHROOM3, SKP1, SLA, SLC1A3, SLC4A10, SOX2, SOX6, SPATA13, SPRED1, SRP14, ST18, STEAP1B, STK39, STMN1, STMN2, STOX2, SYNE2, SYT1, TBC1D1, TCIM, TEAD1, TMSB10, TMSB4X, TOX, TOX3, TRPS1, TSC22D2, TSHZ3, TUBA1A, TUBA1B, TUBB2A, TUBB2B, UBB, UBC, UCHL1, UTRN, XPO1, YBX1, YWHAH, ZBTB20, ZEB1, ZFHX4, ZHX2, ZNF428, ZNF704

Column: 41586_2026_10877_MOESM12_ESM.xlsx-GLIALPROG-Gene
Genes (119): ABTB2, ACTB, ALDH1L1, ARHGAP42, ASPM, ATP1A2, BBOX1, BCHE, BCL6, BMPR1B, CA8, CCDC80, CCNB1, CCND1, CDYL, CENPE, CENPF, CHST11, CHST9, CLMP, COLGALT2, CSRP2, CTNND2, CUX2, DCC, DCLK2, DISC1, DOCK1, DPF3, DPYSL5, DST, EGFR, ENC1, ERBB4, ESRRG, FAM135B, FBLN1, FBN2, FREM1, FRMD4B, FTCDNL1, GALNT10, GAS2L3, GLDC, GPR39, GRAMD1B, GRIK1, GRIK2, GRIK4, IGSF9B, ILDR2, KAT2B, KCNIP1, KCNQ3, KIF4A, LDLRAD3, LGR6, LRRN1, LRRTM3, MCC, MPPED2, MT-CO1, MYO5C, NCKAP5, NCOR2, NFIB, NKD1, NNAT, NPAS3, NR3C2, NRG1, NRXN1, PARD3, PBX1, PCDH15, PCSK5, PHYHIPL, PID1, PIF1, PIK3R1, PLEKHA2, PPP1R17, PRTG, PTCH1, PTMA, QKI, RAB3IP, RAMP1, RASGEF1B, RFTN2, RORA, RTN1, SACK1D, SEMA5A, SEZ6L, SLC22A23, SLC24A3, SLC6A1, ST8SIA2, STMN1, STMN2, TCF7L2, TGFB2, TMEM132B, TMEM163, TMSB10, TMSB4X, TNS1, TRPS1, TUBA1A, TUBB2B, UNC5D, VAV3, VIPR2, ZBTB20, ZCCHC24, ZEB1, ZNF521, ZNRF3

Column: 41586_2026_10877_MOESM15_ESM.xlsx-4mo_-_CDM4-Unnamed_6
Genes (380): AARS1, ACADVL, ADGRV1, ADM, AK6, AKAP12, ALDOA, ANGPTL4, ANKRD28, ANP32B, ANP32E, ANXA5, ARF4, ARHGAP5, ARL1, ARL6IP1, ARLN, ARX, ASCL1, ATF4, ATF5, ATP1B2, ATP6V0E1, ATRAID, B2M, BAX, BCAN, BHLHE40, BLVRB, BMP2K, BMP7, BNIP3, BNIP3L, BSG, BTG1, BTG3, CA12, CADPS, CALR, CALU, CAMK2D, CANX, CCNG1, CCPG1, CD63, CD9, CD99, CDH20, CDKN1A, CEBPB, CHPF, CIB1, CIRBP, CKB, CKS2, CLIC1, CLU, CNBP, CNN3, COL11A1, CREB5, CRYAB, CST3, CSTB, CTNNA3, CTSD, DACH1, DAD1, DARS1, DBI, DCXR, DDIT3, DDIT4, DNAJB2, DPP7, ECI1, ECI2, EEF1A1, EEF1D, EGLN3, EIF1, EIF1AY, EIF2S2, EIF4EBP1, EMP3, ENO1, ENO2, ERH, ERO1A, ERP29, EZR, FABP5, FAM162A, FAU, FBXL7, FGFR1, FOS, FTH1, FTL, GABARAP, GADD45A, GAPDH, GBE1, GCSH, GLI3, GNG12, GNG5, GPC6, GPI, GPM6B, GPX4, GRID2, GSTP1, H2AX, H2AZ1, H2AZ2, HADHB, HERPUD1, HES4, HILPDA, HINT1, HLA-A, HLA-C, HMGB2, HMGN2, HMGN3, HOPX, HSDL2, HSP90B1, HSPA5, HSPA9, HSPB1, HSPD1, HSPE1, HTRA1, IARS1, ID1, ID2, ID4, IGFBP2, IGFBP5, IQGAP2, IRF2BP2, ISCU, ITM2B, ITM2C, KCNG1, KDELR2, KIF5B, KPNA2, LAMP2, LDHA, LDHB, LGALS3, LIFR, LONP1, LTAP1, LTBP1, MAP1LC3B, MAST4, MDM2, MED12L, METRN, MIF, MOB3B, MPC1, MRPL17, MRPL51, MT2A, MT3, MTHFD1L, MTHFD2, MYO10, MYO1E, MZT2B, NAMPT, NENF, NFE2L2, NOL3, NOTCH2, NPAS3, NPC2, NPM1, NUCKS1, NUDCD2, NUPR1, NUSAP1, OAZ1, OBSL1, OXR1, P4HA1, P4HB, PAICS, PARD3, PARD3B, PAX6, PCBD1, PDLIM4, PEA15, PFDN5, PFKP, PFN2, PGAM1, PGK1, PGM1, PGM3, PHGDH, PHPT1, PKM, PLEKHG1, PLGRKT, PLOD2, PLPP3, PLTP, PMP2, PNRC1, PON2, PPDPF, PPP1CB, PRDX4, PRDX6, PRKD1, PRKG1, PSAP, PSAT1, PTCHD4, PTGES3, PTN, PTTG1, QKI, RAB13, RAB3GAP2, RACK1, RAN, RCN1, REXO2, RFX4, RGS16, RGS6, RHEB, RHOA, RHOC, RORA, RPL10, RPL12, RPL13, RPL13A, RPL14, RPL15, RPL17, RPL18, RPL18A, RPL19, RPL21, RPL22, RPL23A, RPL26, RPL27, RPL27A, RPL28, RPL3, RPL30, RPL32, RPL35, RPL35A, RPL36, RPL36A, RPL37, RPL37A, RPL41, RPL5, RPL7, RPL8, RPL9, RPLP0, RPLP1, RPLP2, RPS11, RPS12, RPS13, RPS14, RPS15, RPS15A, RPS16, RPS18, RPS19, RPS2, RPS20, RPS23, RPS24, RPS25, RPS27, RPS27A, RPS27L, RPS28, RPS3A, RPS5, RPS6, RPS7, RPS8, RPS9, SAMD4A, SAP30, SAT1, SAT2, SCD, SCRG1, SDCBP, SEC11A, SELENOK, SERF2, SERP1, SERPINE2, SFRP1, SGCG, SHMT2, SLC16A1, SLC16A3, SLC1A3, SLC25A3, SLC2A3, SLC3A2, SLC4A4, SLCO1C1, SMC4, SNX3, SOD1, SOX2, SOX6, SOX9, SPARC, SPCS1, SQSTM1, SRI, SSR3, ST13, STK3, SYNE1, SYPL1, TAGLN2, TBL1X, TCEA1, TGIF1, TIMP1, TIMP2, TKT, TMBIM6, TMED10, TMEM14C, TMEM47, TNC, TNFRSF10B, TNRC6A, TPI1, TPT1, TRIB2, TRIB3, TRIM9, TRMT112, TRPS1, TTYH1, TUBB4B, UBA52, UBC, UBE2S, UQCRB, VEGFA, VEGFB, VIM, VKORC1, WASF2, WSB1, XBP1, XPOT, YBX3, YIF1A, ZBTB20, ZFP36L1, ZFP36L2, ZMAT3

Column: 41586_2026_10877_MOESM15_ESM.xlsx-4mo_-_CDM4-Unnamed_14
Genes (622): AASS, ABAT, ABCD3, ABHD3, ACAA2, ACTG1, ACTR3B, ADAM9, ADAMTS6, ADGRB3, ADGRG1, ADGRV1, ADH5, ADK, AGO3, AHI1, AKAP12, AKR7A2, ALDH9A1, ALYREF, ANAPC11, ANKRD9, ANP32B, ANP32E, ANXA1, ANXA5, AP1S2, APC, APOLD1, ARAP2, ARHGAP12, ARHGAP5, ARL6IP1, ARX, ASCL1, ASPH, ATAD2, ATP1A2, ATP1B2, ATP5F1D, ATP5MC2, ATRAID, B2M, B3GAT2, BAALC, BARD1, BAZ2B, BCAN, BCL7C, BEX3, BHLHE40, BIRC5, BLOC1S1, BMP2K, BMP7, BOC, BTG3, C12orf75, C1QL1, C1orf122, CA2, CACHD1, CALD1, CALM3, CALR, CALU, CAMK2D, CARHSP1, CASP3, CBX5, CCN1, CCND2, CD63, CD81, CD9, CD99, CDCA7L, CDH20, CDH4, CDK1, CDK14, CDK2AP1, CDK4, CDK6, CDKN3, CDO1, CDON, CELSR1, CENPF, CENPH, CENPK, CENPM, CENPU, CEP112, CHD7, CHSY3, CKAP2, CKB, CKS1B, CKS2, CLIC1, CLMB, CLNS1A, CLU, CNKSR3, CNN3, CNTLN, COL11A1, COL4A5, COMMD4, COX4I1, COX8A, CREB5, CRY1, CSPG5, CST3, CSTB, CTBP2, CTNNA1, CTNNA3, CYBA, DACH1, DARS1, DBI, DCLK2, DCXR, DDAH1, DDR1, DECR1, DEK, DGKB, DHFR, DHRS7, DIAPH3, DKK3, DNAJC1, DNPH1, DOCK1, DPP7, DTYMK, DUT, DYNC2H1, ECI1, ECI2, EEF1A1, EEF1D, EEPD1, EFNB1, EGFR, EGR1, ELOVL2, ELP4, EMC6, EMID1, EMP3, ERBIN, ERH, ESR2, ETV1, ETV5, ETV6, EVA1C, EZR, F3, FABP5, FABP7, FAM181B, FBXL7, FBXO32, FDPS, FERMT2, FGFR1, FGFR2, FHOD3, FKBP10, FLNA, FOS, FSTL1, FUS, FUT8, FUT9, FZD2, GAB1, GABARAP, GAPDH, GAS1, GCSH, GEM, GINS2, GLI3, GLO1, GLUL, GMNN, GNAI2, GNG12, GNG5, GPC6, GPM6B, GPSM2, GPX4, GRID2, GRIN2A, GSTP1, GTF3C6, GULP1, H2AX, H2AZ1, H2AZ2, H4C3, HADHB, HAT1, HES1, HES4, HES5, HIBCH, HIGD1A, HIGD2A, HINT1, HLA-A, HLA-C, HMGB1, HMGB2, HMGB3, HMGN1, HMGN2, HMGN3, HNRNPA2B1, HNRNPA3, HNRNPD, HNRNPF, HNRNPM, HNRNPU, HOMER3, HOPX, HSBP1, HSDL2, HSP90B1, HSPB1, HSPD1, HSPE1, HTRA1, ID1, ID2, ID3, ID4, IDH2, IER2, IGFBP4, IGSF11, ILK, INTU, IQGAP2, ITGB8, ITM2B, ITM2C, JAM3, KCNN3, KIAA1958, KIF21A, KIF5B, KLF6, KLHDC8A, KPNA2, KTN1, LAMTOR4, LAPTM4B, LDHB, LDLRAD3, LGALS3, LGALS3BP, LHX2, LIFR, LIMA1, LIPG, LITAF, LRIG1, LRP1B, LRP4, LRRC3B, LRRTM3, LSAMP, LSM4, LTBP1, MACROH2A1, MAD2L1, MAGED2, MAGI1, MAML2, MAP3K5, MAPK4, MARCKS, MAST4, MCM7, MCUB, MDK, MED12L, MEGF10, METRN, MGST3, MID1, MKI67, MLC1, MMS22L, MOB3B, MOXD1, MPPED2, MRPL51, MSI2, MSN, MT-ATP6, MT-CO1, MT-CO2, MT-CO3, MT-CYB, MT-ND3, MT-ND4, MT2A, MT3, MTHFD1L, MYL6, MYO10, MYO1E, MZT2B, NAALADL2, NAP1L1, NAPEPLD, NASP, NCAM2, NCAN, NCKAP5, NDRG2, NDUFA11, NDUFA13, NDUFC2, NEDD4L, NENF, NFE2L2, NFIA, NIPSNAP2, NKAIN3, NME4, NOTCH1, NOTCH2, NPAS3, NPC2, NRCAM, NRG1, NT5C, NT5DC2, NUCKS1, NUCLEOLIN, NUDCD2, NUDT1, NUF2, NUSAP1, OBSL1, OGFRL1, OPHN1, OXR1, PAG1, PAICS, PALLD, PARD3, PARD3B, PARK7, PARP1, PAX6, PBK, PCBD1, PCLAF, PCNA, PDE3A, PDGFD, PDIA3, PDIA6, PDLIM3, PDLIM4, PDLIM5, PDZRN3, PEA15, PFN1, PFN2, PGLS, PGM1, PHGDH, PHIP, PHLPP1, PHPT1, PHYHIPL, PKM, PLCE1, PLCH1, PLEKHG1, PLPP3, PLXNC1, PMP2, PMP22, PNRC1, PON2, PPDPF, PPIA, PPP1CA, PPP1CB, PRDM16, PRDX2, PREX2, PRKD1, PRKDC, PRKG1, PSAP, PSAT1, PSD3, PSIP1, PSMB1, PSME1, PSME2, PTN, PTPRM, PTPRZ1, PTTG1, PXMP2, QKI, RAB13, RAB31, RACK1, RAD51B, RALGAPA2, RAN, RANBP1, RCN1, RCN2, RDX, REV3L, REXO2, RFTN2, RFX4, RFXANK, RGS20, RGS6, RHEB, RHOA, RHOBTB3, RHOC, RHOJ, RHOQ, RNF180, RPL10A, RPL12, RPL13, RPL13A, RPL15, RPL17, RPL19, RPL21, RPL23A, RPL27A, RPL28, RPL3, RPL35, RPL41, RPL7A, RPL8, RPLP0, RPLP1, RPN2, RPS12, RPS14, RPS15, RPS19, RPS2, RPS20, RPS24, RPS27A, RPS27L, RPS28, RPS3, RPS6, RPS7, RPS9, RPSA, RRM1, RRM2, SALL1, SAMD4A, SAT1, SCP2, SCRG1, SCRN1, SDC2, SDCBP, SEC11A, SEL1L3, SEMA5B, SEMA6A, SEPTIN10, SEPTIN11, SEPTIN2, SEPTIN7, SEPTIN9, SERF2, SETBP1, SEZ6L, SFPQ, SFRP1, SFXN5, SH3BGRL, SH3RF1, SHROOM3, SIPA1L1, SIVA1, SKA2, SLC1A2, SLC1A3, SLC24A3, SLC25A3, SLC25A5, SLC25A6, SLC2A3, SLC2A4RG, SLC35F1, SLC3A2, SLCO1C1, SMC2, SMC4, SMC5, SNRPB, SNRPG, SNTG1, SNX3, SNX5, SOAT1, SOD1, SOX2, SOX3, SOX6, SOX9, SPAG16, SPARC, SPATA13, SPATA6, SPCS2, SPRY2, SPTSSA, SRI, SRSF2, SRSF3, SRSF7, SRSF9, STAG2, STAT3, STK17A, STK3, STK39, STXBP3, STXBP6, SYNE2, SYPL1, TAGLN2, TANC1, TBC1D1, TBL1X, TCF7L2, TCIM, TEAD1, TFAP2C, TFPI, TIMP1, TIMP2, TLE1, TMA7, TMBIM6, TMED10, TMEM106C, TMEM131, TMEM132B, TMEM163, TMEM98, TMPO, TMSB4X, TMTC2, TMX1, TNC, TNPO3, TOP2A, TOX, TOX3, TPI1, TPX2, TRIM24, TRIM9, TRPS1, TSPAN3, TTYH1, TUBA1B, TUBB4B, TUBB6, TYMS, UBB, UBE2C, UBE2S, UBE2T, UQCC2, USP1, UTRN, VAT1L, VCL, VEGFB, VIM, WASF2, WDR41, WSCD1, WWOX, YBX1, YWHAE, YWHAQ, ZBTB20, ZC3H12C, ZEB1, ZFHX4, ZFP36L1, ZFP36L2, ZFPM2

Column: 41586_2026_10877_MOESM15_ESM.xlsx-4mo_-_CDM4-Unnamed_22
Genes (359): ACTB, ACTG1, AFDN, AKT3, ANP32B, ANP32E, AP1S2, APEX1, ARID1A, ARID2, ARID4B, ARID5B, ARL4C, ASCL1, ATP1B3, ATP5F1B, ATP5MC2, ATP6V1G1, B2M, BAALC, BAZ1A, BAZ2B, BBX, BICD1, BLOC1S1, BMPR1A, BTF3, BTG1, BTG3, CA12, CALD1, CBFA2T2, CCDC167, CCND2, CCSAP, CDC42EP3, CDK2AP1, CDK6, CDON, CECR2, CENPF, CENPV, CFL1, CHD7, CIRBP, CLIC1, CNR1, COPA, CORO1C, CRB1, CREB1, CUL1, CUX1, CXXC5, CYB5A, DACH1, DBN1, DDAH2, DDX5, DECR1, DEK, DHRS7, DLL3, EBPL, ECI1, EEF1A1, EEF1D, EIF3F, EIF3G, EIF3K, EIF4A1, ELAVL2, ELAVL4, EMX1, ENAH, EOMES, EPHA3, ESR2, EZH2, EZR, FBLN1, FBXO11, FGF13, FIGN, FOXN2, FOXN3, FUS, FUT9, FYN, FZD3, GABARAP, GADD45G, GNG4, GNG5, GPC2, GPC6, GPM6A, GPR39, GPRC5B, GRAMD1B, GRID2, GSE1, GSTP1, GTF2I, GULP1, H1-10, H2AZ1, H2AZ2, H3-3A, H3-3B, HDAC9, HES5, HES6, HIGD2A, HLA-A, HLA-C, HMGB1, HMGB2, HMGB3, HMGN1, HMGN2, HNRNPA0, HNRNPA1, HNRNPA2B1, HNRNPA3, HNRNPD, HNRNPDL, HNRNPK, HNRNPM, HNRNPR, HNRNPU, HOMER3, HPCAL1, IDH2, IGDCC3, IGFBPL1, ILF2, INSM1, ITGB1, ITPR2, IVNS1ABP, JAM2, KALRN, KCNH7, KCNQ2, KCNQ3, KDM1A, KIF26B, KIF5B, KLF12, KLF13, KMT2C, LAPTM4A, LDLRAD3, LMNB1, LNPK, LRP8, LSM2, LYPD1, LYPD6, LZTS1, MACROH2A1, MACROH2A2, MAGI1, MAP2, MAP4K4, MARCKS, MARCKSL1, MCM7, MDK, MEIS2, MEIS3, MEST, MEX3A, MIDN, MMS22L, MPPED2, MSI2, MT-ATP6, MT-CO1, MT-CO2, MT-CO3, MT-CYB, MTCL1, MTCL2, MYL6, MYO10, MYO16, MYT1, NAALADL2, NAP1L1, NASP, NDUFA11, NEDD4L, NEUROG2, NFIA, NFIC, NFIX, NHLH1, NKAIN3, NME4, NNAT, NONO, NOP53, NRCAM, NRN1, NRXN3, NT5DC2, NUP93, NXN, PAK3, PALLD, PALM, PAM, PAX6, PCBP4, PDE1C, PGAP1, PGRMC2, PHACTR4, PHB2, PHC2, PHYHIPL, PIK3R3, PIN1, PLCB1, PLCB4, POU2F1, POU3F2, POU3F3, PPDPF, PPP1R14B, PPP1R17, PRDX1, PRDX2, PRKX, PSMD14, PTK7, PTMS, PTPRS, PTTG1, QSER1, RAB13, RAB8B, RACK1, RALY, RANBP1, RASGRP1, RBM3, RBMX, RBPJ, RCN2, RFTN2, RHOBTB3, RNASEH2B, RNF130, RNF144A, ROBO2, RPL10, RPL10A, RPL13A, RPL19, RPL22, RPL23A, RPL28, RPL3, RPL35A, RPL6, RPL7, RPL7A, RPS11, RPS15A, RPS2, RPS20, RPS27A, RPS27L, RPS3, RPS4X, RPS6, RPS7, RPS9, SCARB2, SEL1L3, SEMA5B, SEPHS1, SET, SETBP1, SEZ6L, SFPQ, SH3BGRL3, SKA2, SLC1A2, SLC22A23, SLC25A6, SLCO5A1, SMARCA5, SMARCB1, SMARCC1, SMARCD3, SMARCE1, SMC4, SMOC1, SNCAIP, SNRPB, SOX11, SOX4, SOX6, SPIRE1, SRGAP3, SRP14, SRRM2, SRSF2, SRSF3, SRSF7, SRSF9, SSR2, SSR4, SSTR2, STK17A, SUMO2, SYNE2, TCF12, TCF4, TET1, TFDP2, TLE5, TMEM123, TMEM131L, TMEM158, TMEM98, TMPO, TMSB15A, TMSB4X, TMTC2, TOP1, TPM4, TRIM13, TRIM2, TRIR, TUBA1B, TUBB, TUBB3, UBA52, UBE2D1, UBE2E3, UBE2I, UBE2S, UBXN1, UNC5D, USP3, XRCC5, ZBTB20, ZEB1, ZFHX4, ZHX3, ZMIZ1, ZNF286A, ZNF292, ZNF704

Column: 41586_2026_10877_MOESM15_ESM.xlsx-4mo_-_CDM4-Unnamed_30
Genes (330): ACBD3, ACP1, AGPAT5, ALDOA, ALKBH5, ANAPC16, ANKRD37, ARF1, ARF4, ARL1, ARL4C, ARMCX3, ARPC3, ATF4, ATP5MC1, ATP5MK, BAG5, BCAS2, BCKDHA, BNIP3, BNIP3L, BOD1, BOD1L1, BRIX1, BRK1, BTF3, BTG1, BUD31, CA9, CAMLG, CCNI, CIAO2B, CIB1, CIRBP, CNBP, COG6, COMMD6, COPB2, COPE, COX7A2L, CREB3, CRIPT, CYCS, DAD1, DCAF13, DDIT3, DDIT4, DDX18, DGUOK, DHPS, DNAJB9, DNAJC3, DPY19L1, EDF1, EEF1A1, EEF1G, EGLN3, EIF1, EIF2S3, EIF3D, EIF3E, EIF3F, EIF3G, EIF3H, EIF3M, EIF4A2, EIF4EBP1, ENO1, ENO2, EXT1, FAM162A, FAU, FILIP1L, FTL, GADD45G, GAPDH, GBF1, GLRX5, GNL2, GOLGA2, GOLGA3, GOLGA4, GOLGA8A, GOLT1B, GORASP2, GOSR1, GOSR2, GPI, GUK1, H1-0, H3-3B, HERPUD1, HILPDA, HK1, HLA-B, HM13, HSP90B1, HSPA5, HSPA9, ID1, IDI1, IER3IP1, IGFBP2, IMPDH2, INSIG2, JUND, KCNB2, KCNQ3, KCTD16, KDELR2, KDM3A, KDM4B, KDM5B, KRT10, LAMTOR5, LAPTM4A, LCMT1, LDHA, LMO1, LMO2, LSM3, LSM7, MAGEH1, MAML3, MAP1LC3B, MDH1, MED10, MEIS2, MIF, MLEC, MON2, MORF4L2, MPC1, MRPL17, MRPL55, MXI1, MYDGF, MZT1, NACA, NANS, NARF, NOL7, NPM1, NPRL2, NRN1, NUCB2, NXT1, ODC1, OLFM1, P4HA1, P4HB, PAM, PDK1, PFKFB3, PFKP, PGAM1, PGK1, PHPT1, PKM, PLPP5, POLR2C, PPIB, PPIG, PRDX4, PRELID1, PSMA5, PSMC4, PSMD8, PTGES3, PTMA, RAB1A, RACK1, RBPJ, RCOR2, RLF, RNF181, RNF7, RNMT, RORA, RPF2, RPL10, RPL10A, RPL11, RPL12, RPL13, RPL13A, RPL14, RPL15, RPL17, RPL18, RPL18A, RPL19, RPL21, RPL22, RPL24, RPL26, RPL27, RPL27A, RPL28, RPL29, RPL3, RPL30, RPL31, RPL32, RPL34, RPL35, RPL35A, RPL36, RPL36A, RPL37, RPL37A, RPL38, RPL39, RPL4, RPL41, RPL5, RPL6, RPL7, RPL7A, RPL8, RPL9, RPLP0, RPLP2, RPS11, RPS12, RPS13, RPS14, RPS15, RPS15A, RPS16, RPS17, RPS18, RPS19, RPS20, RPS21, RPS23, RPS24, RPS25, RPS26, RPS27, RPS27A, RPS27L, RPS28, RPS3, RPS3A, RPS4Y1, RPS5, RPS6, RPS7, RPS8, RPS9, RSL1D1, RSL24D1, RTCB, RTRAF, SAP18, SAP30, SCFD2, SEC11C, SEC13, SEC31A, SEC61B, SEC61G, SELENOK, SELENOM, SELENOS, SERF2, SERP1, SF3B6, SLC16A3, SLC3A2, SLC4A4, SNAP25, SND1, SNRPD2, SNU13, SORBS2, SPCS1, SPSB3, SRP54, SRRM2, SRSF5, SSR1, SSR2, SSR3, SSR4, ST13, STRAP, SUCO, SUPT3H, TAF7, TCP1, TET1, TFG, THOC3, TM9SF2, TMED2, TMED3, TMED9, TMEM14B, TMEM258, TMEM263, TMF1, TNRC6A, TOMM5, TOMM6, TOMM7, TPI1, TPT1, TRMT112, TTC3, TXNIP, TXNL1, UBA52, UBE2B, UFM1, VDAC2, VEGFA, VKORC1, WSB1, XBP1, YEATS2, YIF1A, YIPF2, YIPF5, ZCCHC7, ZNF292, ZNF331, ZNHIT1, ZNRD2

Column: 41586_2026_10877_MOESM15_ESM.xlsx-4mo_-_CDM4-Unnamed_38
Genes (409): ACBD6, ACVR2A, ADAMTSL1, ADGRB3, ADK, AFDN, AFF3, AGAP1, AGTPBP1, AKAP7, ANK3, ANKRD33B, ANKS1B, ANO4, APBA1, ARFGEF3, ARG2, ARHGAP20, ARHGAP32, ARHGAP44, ARID1B, ARK2C, ARL4D, ARMH4, ARPP21, ASAH1, ASTN2, ATP1A3, ATP1B1, ATP2B1, ATP2B4, ATP5MC1, ATP6AP2, ATP6V0B, ATP8A2, ATRNL1, B3GAT1, BACH2, BASP1, BCL11A, BCL11B, BEX2, BRINP1, C8orf34, CA9, CACNA1A, CACNA1B, CACNA1C, CACNA1E, CACNA2D3, CACNB2, CACNB4, CADM1, CADPS, CALM1, CALM3, CALN1, CALY, CAMK2N1, CAMKV, CARMIL1, CCDC102B, CCDC107, CCDC171, CCNH, CD47, CDH18, CDH2, CDH6, CDHR3, CDK8, CDKN2D, CELF2, CELF4, CEMIP2, CHSY3, CLCN4, CNTN1, CNTNAP5, COG5, COXFA4, CPVL, CRYM, CSGALNACT1, CSMD1, CSMD3, CSRNP3, CTNNA2, CTNND2, CTTNBP2, CXADR, CYCS, CYRIA, DAB1, DCC, DCLK1, DGKI, DIAPH2, DLG2, DMD, DNM3, DOCK3, DOCK4, DOCK9, DOK6, DPP10, DPP6, DSCAM, DSCAML1, DST, DYNC1I1, DYNLL1, EFNA5, EID1, ENTREP2, EPB41L4A, EPHA6, EPHA7, EPHB1, ERC1, ETV1, EXOC6B, EXT1, FAM171B, FAT3, FAT4, FBXL17, FBXL2, FCHSD2, FEZF2, FGF14, FMN2, FOXP1, FOXP2, FRAS1, FRMPD4, FRRS1L, GABBR2, GABRB2, GABRB3, GABRG3, GALNT13, GALNT18, GAREM1, GAS7, GLCCI1, GLCE, GMDS, GNAL, GNAO1, GNB4, GPC6, GPHN, GPR22, GPRIN3, GRIA2, GRIK2, GRIK3, GRIN2B, GRIP1, GRM3, GRM5, GTF2H5, GUCY1A1, GUCY1A2, H1-0, HECW2, HIVEP2, HIVEP3, HMGCLL1, HMGCS1, HOMER1, HPCA, HS3ST2, HS3ST4, HS3ST5, IER5L, IGF2BP2, IGFBP5, IGSF21, INA, ITSN1, JAKMIP2, JAZF1, JUN, KAZN, KCNB2, KCNG1, KCNH7, KCNIP1, KCNK12, KCNMA1, KCNMB2, KCNQ5, KCTD12, KHDRBS3, KIAA1217, KIRREL3, KLHL1, KLHL32, KLHL5, LDB2, LIN7A, LINGO1, LINGO2, LMO3, LMO7, LPL, LRCH1, LRFN5, LRP1B, LRRTM4, MACROD2, MAGI1, MAGI2, MAP1B, MAP2, MAPRE2, MARCHF3, MARCHF4, MBD5, MDGA2, MDH1, MED13L, MEF2C, MGLL, MLIP, MMP16, MPPED1, MSRA, MT-CO2, MT-ND2, MT-ND4, MT-ND5, MTUS2, NALF1, NAV2, NAV3, NBEA, NCAM1, NCKAP5, NEGR1, NELL1, NELL2, NETO2, NEUROD2, NFIA, NFIB, NIN, NLGN1, NMNAT2, NRCAM, NREP, NRG3, NRSN1, NRXN1, NRXN3, NSG2, NTM, NTRK2, NTRK3, NUAK1, NUMB, NYAP2, OLFM1, OPCML, OSBPL8, PACS1, PAK5, PBX1, PCDH7, PCDH9, PCLO, PCSK5, PDE1A, PDE1C, PDGFC, PDZD2, PELI1, PELI2, PEX5L, PGM2L1, PHACTR1, PITPNC1, PKP4, PLCL2, PLEKHA5, PLXDC2, PODXL2, POU2F2, PPFIA2, PPM1E, PPM1L, PPP3CA, PRICKLE1, PRICKLE2, PRKAR2B, PRKCE, PRKN, PTPRD, PTPRG, PTPRO, R3HDM1, RAB3C, RABGAP1L, RALYL, RAP2A, RAPGEF6, RASAL2, RBFOX1, RCAN1, REV3L, RFC3, RGS6, RGS7, RGS7BP, ROBO1, ROBO2, RORB, RUNDC3B, RUNX1T1, RYBP, RYR2, RYR3, SAMD12, SARAF, SCAI, SCD5, SCFD2, SCG5, SCN2A, SCN3B, SELENOM, SEMA3A, SESN3, SEZ6, SH3GL2, SH3GL3, SHANK2, SIK3, SIPA1L1, SLC17A7, SLC24A2, SLC25A4, SLC35F1, SLC44A1, SLC4A10, SLC8A1, SLC8A3, SLIT1, SMYD3, SNAP25, SNAP91, SNCA, SOBP, SORCS1, SORCS3, SOX4, SOX5, SPINT2, SPOCK1, SQLE, SRPK2, SRRM4, SSBP2, SSBP3, SSTR2, ST3GAL1, ST6GALNAC3, SUSD4, SYN2, SYN3, SYT1, TAFA2, TANC2, TENM3, THRA, THSD7A, THY1, TIMP3, TLE4, TMEM108, TMEM178A, TNIK, TNRC6C, TOX, TRPM3, TSHZ3, TSPAN13, TSPAN5, TTC9B, UBE2E2, UBE2QL1, UNC13B, USP6NL, VAMP2, VCAN, VRK1, VSNL1, VTA1, WASF1, WDPCP, WDR17, XKR4, XPR1, YWHAH, ZCCHC7, ZFHX3, ZFPM2

Column: 41586_2026_10877_MOESM15_ESM.xlsx-4mo_-_CDM4-Unnamed_46
Genes (323): ADCY1, ADD2, ADGRL3, AFAP1, AFF2, AFF3, AKAP9, AKT3, ANK2, ANKRD44, ANKS1B, AP3S1, APLP1, APP, ARHGAP21, ARL15, ARPC5, ARPP21, AUTS2, BACH2, BASP1, BBLN, BCL11A, BEX1, BEX2, BHLHE22, BTBD8, BZW2, C11orf96, C1orf21, CACNA1B, CACNA2D1, CADM2, CALM1, CAMK2B, CAMK4, CAMKV, CAP2, CBLB, CCBE1, CCNI, CCSER1, CD24, CDC42, CDH11, CDH4, CDK5R1, CDKL5, CDKN2D, CELF2, CEP170, CERS6, CHRM3, CLASP2, CLMP, CNIH2, CNKSR2, CNTN3, CNTNAP2, CORO2B, COTL1, CPE, CRACD, CRMP1, CSMD1, CSMD2, CSNK1E, CSRP2, CTNNA2, CTTNBP2, CUX2, CXADR, CYRIB, DAAM1, DAB1, DACT1, DCLK1, DCX, DLG2, DLGAP1, DLGAP2, DNER, DNM3, DOK5, DOP1B, DPY19L1, DPYD, DPYSL3, DSCAM, DSTN, DTNA, DTNB, EEF1A2, EEF1B2, EIF1B, ELAPOR1, ELAVL3, EML1, ENC1, ENOX1, EPHA3, EPHA4, EPHA5, EPHA6, ERC2, EVL, EXOC4, FABP7, FAT3, FEZ1, FGF12, FGF13, FJX1, FLRT2, FMNL2, FRMD3, FRMD4A, FRMD4B, FRMD5, FRMPD4, GABBR2, GAP43, GAREM1, GDAP1, GNAI1, GNG3, GPHN, GPM6A, GPR137C, GPR158, GRIA1, GRIA3, GRID1, GRIN2B, GRM7, HECTD4, HECW1, HERC1, HERC3, HIVEP2, HIVEP3, HOMER1, HS3ST1, HS6ST3, HSP90AA1, HSPA8, HYCC1, IL1RAPL1, INA, IQCJ-SCHIP1, ITPR1, JMJD1C, JPT1, KALRN, KCND2, KCNQ3, KIAA1549L, KIF5C, KIRREL3, KLHL29, LDLRAD4, LMO4, LRRC7, LRRTM4, LY6H, MACROD2, MAP1B, MAP1LC3A, MAPK8, MAPT, MARCKSL1, MARK1, MCTP1, MCUR1, MED13L, MEF2C, MGAT4C, MICAL3, MLLT11, MLLT3, MN1, MPPED1, MSRA, MYCN, MYT1L, NALF1, NAV3, NCALD, NCAM1, NCOA1, NDUFAF2, NECTIN3, NEFM, NELL2, NEO1, NETO2, NEUROD2, NEUROD6, NFIB, NHSL1, NICOL1, NKAIN2, NME1, NME2, NMNAT2, NREP, NRP1, NRXN1, NSG1, NSG2, NTM, NTRK3, OCIAD2, PAFAH1B3, PAK5, PALMD, PBX1, PCDH7, PCSK1N, PDE10A, PDE4D, PEBP1, PHACTR1, PHACTR3, PID1, PIK3R1, PKIA, PLPPR3, PLPPR5, PLXNA2, PLXNA4, POU3F1, PPFIA2, PPP2R2B, PPP2R5E, PPP3CA, PTPN2, PTPN4, PTPRD, PTPRK, PTPRN2, PTPRO, PTPRS, R3HDM1, RAB3A, RAC3, RAPGEF2, RBFOX1, RBFOX2, RBFOX3, RERE, RGL1, RTN1, RTN4, RUNX1T1, SATB2, SCG3, SEMA3C, SEMA6D, SH3GL3, SH3RF3, SHANK2, SHTN1, SIPA1L3, SLA, SLC44A5, SLC8A1, SLCO3A1, SNTG1, SNX7, SORBS1, SORL1, SOX11, SPIRE1, SPTAN1, SPTBN1, SRGAP1, SRM, ST3GAL1, ST3GAL6, ST6GALNAC5, STMN1, STMN2, STMN4, STXBP5, SYBU, SYT1, TAFA1, TAGLN3, TBCB, TCF4, TENM4, TIAM2, TMEFF1, TMEM108, TMSB10, TNIK, TNRC6B, TRIO, TSC22D1, TSPO, TTC28, TTC9B, TTLL7, TUBA1A, TUBB, TUBB2A, TUBB2B, TUBB3, UCHL1, UNC5D, UNC79, WWC1, YWHAB, YWHAH, YWHAZ, ZBTB18, ZC2HC1A, ZEB2, ZNF462, ZNF608, ZNF804A, ZSWIM6
